Paper: PMC8246593
Gene lists read by software from the paper's tables and supplementary files (Rummagene). Names were converted to human gene symbols, whatever the organism studied; row order is not kept.

Column: mmc2.xlsx-All_statistics-Unnamed_2; mmc7.xlsx-Regression_model-Unnamed_2; mmc7.xlsx-Results-Gene_name
Caption: a total of 2,026 human proteins were identified and quantified across all samples (see **Table S1**)  Table S1. All 2,026 human proteins identified from 148 skeletal muscle biopsies, Related to Figures 1 and 2
Genes (2016): RPL18A, XRCC5, PSMD12, NAPG, MAP4, SMPX, COL15A1, COPB2, CYRIB, LRPPRC, PRKAA2, BCAM, PCBD1, PRR33, MYL2, PALLD, RPS21, LAMTOR3, CCT6A, MYH7, NDUFA12, TXN, COX5A, PFKM, FBP2, HNRNPH1, VAPA, MYO1C, MYH8, ALAD, UNC45B, FBXO3, AK2, RPA1, TMT1A, NT5C3A, MCU, RPL11, TMEM205, BCAP29, STXBP4, ETFDH, TBC1D4, ALDH5A1, YWHAH, COQ8A, FDPS, SNAP29, SYNPO, RPSA, TMPO, RPL31, HBS1L, GATD3, PPP5C, MYO18A, BDH1, FXYD1, SLC25A26, ALDH1A1, DNAJC11, CUL4A, ATP1A1, IMMT, SCP2, KLHL34, VIM, ABCC9, HSPA5, S100A1, SYNE2, TIMCC, SLC2A4, DEUP1, TPM2, REEP5, SNX3, COX8A, CMPK1, MME, PSMC1, PLIN3, IQGAP1, RNH1, PRKACB, ILF3, PRKRA, MAP1A, CFH, IDH1, CAPN3, NDUFA5, RABEP1, ACO2, SQSTM1, PSMB1, ARL6IP5, TXNRD1, RBBP7, PDHX, FLOT1, AKAP1, P4HB, HSD17B8, TSLIG3A, HARS1, CNN1, HSPBP1, ADH5, WDR77, WDR1, DCAF11, GPS1, LRRC39, MYOT, C4BPA, PSMD7, MYBPH, VAT1, UBE2V2, FKBP5, EML1, IMPDH2, ACAT1, CPA3, ADIRF, AKT2, CYP2J2, APOA2, ACAD9, TCP1, ABCB7, GMPPB, MYH15, NME2, FLOT2, PSME2, FABP4, ANXA11, SLC29A1, FLNC, RPA3, PF4, JAGN1, IDE, CLPX, CLIP1, FKBP3, ACTA1, TKFC, TRDN, ATP2A1, ACADS, FUNDC2, SUOX, ESRRB, PAFAH1B3, STAT3, SMYD1, DMD, PURB, SEPTIN10, CZIB, CAPZA1, OSBPL1A, CFL2, HACD1, PGAM5, ATP5MF, HNRNPA1, NCEH1, HSD17B4, SARS1, PRPSAP2, SKP1, LAMA4, RPL7A, NSF, HNRNPR, DBNL, G3BP2, CBR1, FHL1, PRDX4, TUBB2A, SNRPN, ACTR3, RPL10A, TINAGL1, PRDX5, DAD1, HNRNPAB, GSTM1, GSS, ATAD3A, TACC2, MRPL15, LCMT1, COPA, HP, BAX, FERMT2, IDH3B, SLC25A20, MRPS7, NXN, SRPK3, RPL37A, LAMP2, CCT5, PRDX2, NDUFA3, IPO5, LYRM7, MAPRE2, NOS1, PTGR1, COPS6, EPB42, RPS15A, S100A6, JSRP1, NQO2, TMX4, ECHDC3, NDUFA1, HSPA4, PDHB, HRC, PAM16, ENO1, TUFM, MICOS13, SSBP1, FN1, GET4, MCTS1, EIF3L, LZIC, PDAP1, SF1, DDX39B, ALDH4A1, PAICS, TOLLIP, CSNK2A1, CFL1, CRYZ, COL1A2, ALDH1L1, BCAT2, SERBP1, PSMD4, RPS8, UBXN4, TMED1, ME1, NFU1, FKBP1A, LMNB2, H2AC21, PPIL3, CTPS1, EPS15L1, ECH1, ACSS3, ABHD14B, HBA1, PDHA1, LRRC14B, SCAMP3, TMEM65, RRAGA, TPP1, AK1, TSFM, ARPC4, SLC25A6, HK2, FSD2, SPTA1, IDH2, CUL5, TIMM21, NOL3, QRSL1, CSE1L, CCT3, FIS1, CSNK2B, CASQ1, NAP1L4, CHMP1B, MYPN, ZNF382, GALR3, EIF3B, TALDO1, ARPC3, GRB2, ALDH7A1, PFDN4, SRSF2, SNTB1, GPI, EMC2, ECSIT, MTFMT, MT-ND4, VDAC3, MRPS27, DTD1, DNAJB6, RPS9, CAPN2, GAPDH, RYR1, HSPB1, PPP1R3A, EIF3C, EMC8, CAMK2G, TWF2, F13A1, KRT14, ABHD5, ATP2A2, SUB1, SNTA1, RBKS, XIRP2, DDX3X, ABCF3, C1QC, DYNC1LI1, COL6A1, RAD23B, BCKDHB, EIF4A1, ACTN3, MYL11, EIF4A2, GPD2, C6orf136, FARSB, RBM3, EEF1G, NDUFA7, MTPN, SLC4A1, GNG12, NDUFS1, MDH2, COX7A2, PPA1, KRT10, NUDCD2, CPNE3, RPS2, DMTN, STUB1, HIGD2A, PLCL1, COPS7A, SLC2A1, PITRM1, CCT4, ACY1, RPL27A, ISOC2, RAB11B, COX7B, CAP1, TMEM109, LASP1, CPEB2, BLVRA, TIMM10, ALDH6A1, CPPED1, VTN, C1QBP, MYOM3, MYH1, MYORG, PLIN5, H2BC26, HNRNPD, MFN1, CYB5R3, ESYT2, PRKCQ, CARD19, NACA, XPO4, APCS, MYL1, AP1G1, STBD1, PFDN1, EIF3J, CELSR2, COQ7, MAPT, LGALS1, RACK1, RHOT2, GCSH, GNAS, PRMT1, CTTN, FBLN2, AMPD1, ADSS1, MED26, AK3, FRMD3, GLOD4, ETFRF1, NDUFA13, EPHX1, MYL6B, MYBPC1, GSTP1, HSPG2, ATL2, NDUFV3, APOH, ECHS1, NDUFS7, TXLNB, PACSIN3, CLIC1, PPP1CB, PSMA5, GOT1, MOCS2, NID2, PSMA4, VAMP3, MT-ATP6, RPIA, LMAN1, APEX1, CYB5B, PEPD, CAPG, UCHL1, FH, LMCD1, ECI2, UFD1, MAOB, OLA1, CAVIN4, VWA8, TAGLN, GPD1L, APOO, RNPEP, NFIX, PADI2, MYOZ2, NDUFA6, VPS36, RPS3, LHPP, AP2M1, PRKAR1A, PPP2CA, TPPP3, DES, PEBP1, NEK7, ARHGAP1, ASPH, PRPF19, MYOM1, ANXA4, CLIC5, BKGD, SKIC2, SERPINA1, ESD, KRT1, ACOT9, RPS18, SERPINH1, SNRPD3, OXA1L, CAMK2A, NAE1, PDXK, PSMD3, RAP1A, MMAB, NIPSNAP3B, EARS2, TRIM72, FBLN1, ZYG11B, LANCL2, GOLT1B, PSMC4, S100A10, RPL8, CBR4, AASDHPPT, ATP2B2, ANXA5, TGFBI, UBE2M, IGF2R, HACL2, HSPE1, ATP5MK, BLMH, MOB4, CPT1B, DHCR7, KPNB1, SAR1A, PRPF8, EIF3I, OTUB1, A1BG, ACTB, MYL9, CAV1, ECHDC1, FUS, VPS25, DECR1, XIRP1, LAMA2, CTSB, APMAP, TNNC2, ATP5F1C, SQOR, DUSP28, TUBA4A, PDPR, NDUFS3, PLPBP, SF3B3, PDIA3, MSI2, DHRS7, KLHL31, AARS1, PCCA, MPDU1, EEF1B2, PIP4K2B, SKIC3, PTPMT1, SPR, A2M, RAB6A, SMS, LUM, PGD, CDK16, SDR39U1, DIABLO, RPL22, BROX, TMEM11, CMYA5, GSTM3, APOB, SDHA, MT1X, IGFN1, PGAM2, CAT, CNKSR1, TRAPPC5, PSMA1, ANKRD2, CCT2, TRAP1, PHKA1, NDUFB9, COX7C, TUBB, ATP5F1D, JUP, UCHL3, RRAS2, KGD4, KBTBD12, GPX1, GABARAPL2, TMX3, ESYT1, GYG1, VDAC1, RCSD1, KLC1, MPZ, PHKG1, TIMM44, CNST, TOM1L2, HECTD1, FXR1, EDF1, DCN, SGCG, U2AF2, ATP6V1A, ENO3, LDHB, LGALS3, EIF1AY, BAG3, C4orf54, DBI, CCHCR1, ENDOG, COX5B, ABCF1, RPL23, ATP5F1B, COL1A1, FBL, HNRNPK, ACTBL2, RAD23A, DBT, SCARB2, AIFM1, PCBD2, POTEI, SYNGR2, RPS13, NARS1, ABHD10, PRPSAP1, MEMO1, LTBP2, EI24, ACO1, RUVBL1, ERGIC1, SLC44A2, CDV3, UFM1, PNPT1, MAOA, CMBL, IAH1, UBR4, DMAC2L, CAPZB, HADH, APOBEC2, HDHD2, CD38, NCAPD2, BNIP3, RPLP2, AP4S1, LIMS4, SAFB, PCBP1, DYNC1H1, TRAPPC3, RPS3A, SYNJ2BP, LMNB1, NDUFB3, ALDOA, TXNRD2, RPS5, MARCHF5, NDUFB4, LDHA, CLTC, UPF1, PABPC1, TMEM70, YWHAQ, SDHC, CRADD, GALK1, HDHD5, UQCR11, EIF3A, SEC23A, MRPL48, NDUFAF4, PAFAH1B2, YWHAG, FGG, RAB7A, UBE2L3, CACNB1, AIMP2, GARS1, GSTM2, ALDH3A2, TNS1, ARPC1B, DIAPH1, PDIA6, MAIP1, AGMAT, USP14, MYH9, UQCRQ, DYNC1I2, TFRC, RASA4B, MRPL12, RTN3, YWHAE, LDB3, ASS1, MRPL47, VPS26C, SNRPD2, DARS1, HRNR, UBA3, STAC3, NDUFV2, RPS27, H1-0, ATP1A2, NDUFB7, ELMOD2, PGM5, TIMM13, HSDL2, PCCB, MYH6, FBLN5, CLYBL, HPCAL1, ERI3, DNM1L, PPP2CB, SNCA, SDHB, HUWE1, DNPH1, ADD2, ADHFE1, TPP2, ISCA2, DCTN5, COPB1, MAT2A, ITGA7, RPS19, PYURF, IPO7, MRPS31, MSRB3, HSD17B12, CYB5R1, LRRC47, PSMB3, ACSL3, PHB2, LDHD, PGRMC2, NSFL1C, HSD17B10, TXN2, HOOK3, ARCN1, CKAP5, IBA57, CA2, TMEM33, MAP1LC3B, LAMB2, COL4A2, FXN, PSME1, CHCHD2, TST, MIX23, HSPB3, MCCC2, ETFA, EPB41, THEM6, HSPD1, HCCS, CCDC124, RTRAF, HSPA2, DNAJB4, CD99, TPR, SLC25A42, ADRM1, OPA1, TM9SF3, NEDD8, RNF170, ALDH2, LANCL1, VDAC2, LAMC1, RPN2, USO1, HNRNPA2B1, SRP9, MECR, ATP5MJ, MATR3, GLG1, PRPS1, SH3GLB2, HDDC2, MT-CO1, SGCB, SCOC, OGDH, VBP1, DNAJA3, BCKDHA, SELENOW, OXCT1, PPIF, DTNA, GIT2, PAFAH1B1, RBM39, QNG1, EPS15, DERL1, HERC2, ATP5F1E, FLNA, CORO6, LAMA5, STOM, DCTN4, NDUFB2, NDUFB8, EEF1D, YARS1, ATP6V1H, TMOD4, RPS26, APOOL, CALD1, NAGK, PRDX6, NAMPT, ADPRHL1, NDRG2, VPS4A, RAB3GAP2, FABP3, NDUFB11, PPIB, PSMB5, PDLIM5, DCPH1, ADK, MT-ND1, RPL34, CCDC127, SOD1, DDRGK1, CAPNS1, SYNPO2, ANK2, MAN2C1, SRL, GLRX, SPTBN1, SEPTIN11, INCENP, LYPLA1, SPG7, LYZ, MIMS2, AGPAT5, ABCA8, DYNC1LI2, TMOD3, MTCH2, SFXN1, PPP2R2A, TNNI1, RAN, SLC25A4, CORO1C, SAMM50, COMTD1, INPP5J, GAMT, TARDBP, IMPA1, DRG1, NUMA1, USP5, MYH13, LMO7, HNRNPUL2, NDUFB1, LRRC20, OBSCN, ASB10, MRPS22, UGP2, ALB, GDI2, EIF3E, PPP1R12B, PSAP, NEB, PTGES3, COX20, PSMB6, SLC25A11, PSMD1, RPL28, COPG1, NDUFS6, SLC27A1, PPP6C, MRPS30, ART3, ALDH1B1, SUMO2, CLUH, XRCC6, LIMS1, PLS3, POLDIP2, RTCB, ANK3, PMPCA, ANXA6, ADSL, RMDN1, PPP3CA, EWSR1, CAMK2D, CAVIN1, CAMK2B, FGB, DENR, TLN1, DPYSL2, CCT8, NUP155, S100A4, ABLIM2, TPM4, NIF3L1, COBL, KRT6A, DIP2C, COX6A2, IMPA2, ACSS2, AP2A1, NME1, DLD, TFAM, RTCA, TIMM8B, TBCB, SEC24C, EHBP1L1, AKR1A1, MYL3, S100A9, GET3, UBE2D3, TRIM28, CALU, DDX6, NDUFV1, RPL17, HBB, GSTZ1, GNA13, DCXR, CKMT2, NPEPL1, MCCC1, SEC22B, ADD1, NEXN, MBP, S100A11, MYO18B, KRT16, ASB4, PLG, GLUD1, CPT2, CAPN7, MPP1, MYL6, HEBP2, SRSF3, RPS12, UBQLN1, NPM1, HRAS, MYOM2, ATP5MG, LSS, CALM3, PFKFB1, YWHAZ, PPP2R3A, C10orf71, PSMD14, ECI1, CA1, CDH13, PIGK, DDX19A, PRDX1, EIF5A, EIF4H, MTX1, TPM3, NTN4, GPX3, GSR, PFN1, CES2, HSDL1, MFAP4, ATAD1, CAPN1, BCO2, LMNA, PPTC7, SUGT1, DHCR24, SNX2, PLEC, STXBP3, RPS4X, RARS1, ATPAF2, ERLIN2, GCN1, AOC3, NLN, APPL1, RSU1, MAVS, NAPA, SLC35A4, ACOT1, VWA3A, PXDN, PPP2R1A, BPHL, RPS28, PDF, PTGES2, DLST, COL11A1, ALPK3, MACROD1, COX11, KLHL40, PGM3, SYNPO2L, ILF2, TGFB1I1, ERAP1, PGM2L1, RTN4IP1, CLU, MTHFD1, ATP5F1A, CHDH, TPD52L2, ACTA2, CAST, IARS2, PLCD4, RPL15, PHB1, TFG, CNBP, PARP1, MAPK1, SLC25A5, AMBP, SRP14, PGK1, LMOD3, VCL, PSMB2, MYH2, PCYT2, RAB12, HSP90AB1, OCIAD1, SYPL2, RPL12, SEPTIN9, NDUFS2, PSMC6, SRI, COXFA4, RHD, PRKACA, KARS1, ARL8B, ME3, EIF5, CUL2, MLIP, EGFLAM, PSMA2, VAPB, LRRFIP1, NPEPPS, NUP93, PIN1, EIF5B, RHOA, XPO7, S100A16, FN3K, CCAR2, ABLIM1, BST2, IDH3A, DHRS4, ETFB, CUL1, EIF2S2, COX6C, HMMR, HSPB7, RPL13A, UQCRFS1, ABCE1, LTA4H, NSUN2, HSPA1B, TOMM40, COPS3, LAMP1, EIF1, C3, COX7A2L, STT3B, IST1, MFAP5, SERPINA3, DHX15, LACTB2, CACNG1, COX4I1, RPS14, CEP104, RDH14, NTMT1, COA3, PDCD5, FHOD1, NRAP, ENDOD1, ACADVL, PGLS, ANXA7, DDOST, MAP2K6, FLG, EPRS1, CASQ2, TPT1, OGT, PPP3CB, PBXIP1, H6PD, ARPC2, CTSD, RTN2, EFEMP1, PTCD3, KLHL41, CUTC, EIF2S3, CTBP1, SYNM, WARS1, LMAN2, H1-10, CA3, GLO1, PAIP1, SERPINC1, HSPB6, NDUFA8, PSMD13, BOLA3, PARS2, AGL, SSR4, TMEM43, AGK, FUBP1, PRKG1, PGM1, GIMAP1, ACADSB, CRYAB, RPL38, MRPS5, HSPA12B, DEPTOR, SDHD, NAPRT, SCFD2, S100A13, GSTK1, MAPK12, CRKL, PELO, TPM1, GDI1, PLPP7, PSMD9, PRKAR2A, PA2G4, SUCLG1, ITGA2B, SLC16A3, MYOZ3, GYS1, ACADM, APOA1, AGRN, PLAA, RAB1B, PCMT1, EHD2, FLNB, RPL4, G3BP1, TMOD1, NDUFA11, ATP6V1B2, NDUFB6, LARS1, SNU13, DAP3, HNRNPC, MT-ATP8, UQCRH, KRT2, TIMM9, RABL6, MRPL38, HIBADH, TTN, UQCRB, DUSP3, SPIN1, MAPK14, RHOT1, QARS1, MAP3K20, MRPS9, EIF3D, ALDH9A1, KRT13, HBG1, UBE3C, RPL30, GNPDA1, MTOR, PGPEP1, SCCPDH, PLIN2, NAXD, HNRNPU, PSMD6, NPLOC4, PTPRQ, ACP1, DEFA3, LONP1, PYGB, MACROH2A1, BCL2L13, HNRNPM, SARS2, FITM1, PREP, TUBA8, ACSS1, PROB1, COL6A3, AP2B1, TPI1, CTSG, KRT5, MDH1, HLA-A, TBC1D1, COPZ1, GCDH, PRKAG3, CAB39, ACSF2, UBE2N, MYBPC2, MICOS10, CACYBP, ASPN, TUBB6, ACAA2, OSBPL11, TLN2, EIF4G1, CHMP4B, RPL26, DRG2, MRPL2, PLGRKT, GOT2, TRMT10C, RUVBL2, PKIA, UQCR10, NIBAN1, CISD2, ATP5PF, HSPA9, GPD1, GPX4, KRT6B, DPP3, PODXL, CUTA, EIF3F, HINT2, PRELP, MBNL2, RPL5, HARS2, NUCKS1, MFN2, ARF1, COMT, COX6B1, SSB, GPAA1, BSG, MT-ND2, PRMT5, H3-3A, D2HGDH, SERPINB6, MT-ND6, TSPO, LAP3, THBS4, ATP5PB, EIF2A, EIF2S1, PDCD6IP, RPLP0, CRAT, CACNA2D1, ACSL1, TRPV2, PDK4, DCTPP1, EIF2B3, SYPL1, TMEM167A, EEF2, ACYP2, YWHAB, AKR7A2, GET1, MAP2K2, SIRT5, TMEM245, LRRC59, FBN1, HHATL, PDCL3, SEPTIN7, TMCO1, CLEC16A, YBX3, BZW2, DDX17, HNRNPL, ME2, HSPB8, TMED10, COA5, STIM1, ATP5PD, AQP1, P4HA1, SORBS1, JPT1, HADHA, ETHE1, EEF1A2, TACO1, AKR1C3, CMA1, RHAG, HP1BP3, PFDN5, LMOD1, H2BC14, CD44, PRKDC, IDI1, HPX, DCTN2, TCAP, LRRC40, PSMD11, FAHD1, MAP2K3, TNNT3, MRPL19, ANP32A, F2, DGLUCY, CSRP3, CUL3, LRPAP1, DST, FBXO40, DHRS7B, NIT2, COMMD3, RPL7, HAGH, GRPEL1, ACTR10, DCUN1D1, CAP2, PPP1R12A, STOML2, RPS16, PMPCB, FGA, TMEM14C, HLA-B, DYSF, ACAD8, RPS25, PSMA6, IARS1, XPO1, RPL35, BGN, VPS26A, FAH, RPL19, UBQLN2, APEH, MCEE, SAR1B, CD36, NIT1, COQ5, TUBB4B, HNRNPF, MRPL58, EIF4G2, PDLIM3, SESN1, MDP1, COX7A1, TRIP10, KPNA3, PDLIM1, ARHGDIA, GBE1, NDUFA2, LARS2, SNX12, EMC1, SUCLA2, MPST, PABPC4, RPS23, RPL13, PRKAG1, NES, BAG2, UQCRC1, ADIPOQ, CENPF, BANF1, CCT7, ELAVL1, PSMC3, SPTAN1, PHKB, ATP5ME, SURF4, TMX1, ABHD16A, HPRT1, TIMM50, SH3BGR, HNRNPA3, GAA, ARMC1, L2HGDH, TMEM120A, LNPK, IDI2, ANXA2, CIRBP, UBE2D4, AGPAT3, ILK, ITGB1, USP24, IVD, LEMD2, CALR, ECM1, ARPC5L, ECPAS, TNNT1, PGAM1, STRN3, RPL29, COA6, CAND2, ABCB10, ASPA, CSTB, CYC1, CAVIN3, NAP1L1, HMGCL, TOR1AIP1, YBX1, BLVRB, CYB5A, GSTO1, UXS1, CPOX, PRXL2A, ENSA, HSPA8, PDK2, FITM2, TONSL, HERC1, PRKAB2, PSMC5, TXNDC17, COPS2, JPH2, SYNCRIP, HK1, SIRT3, PRDX3, MYH3, PKM, MUSTN1, NBAS, USP15, RAB21, SUPV3L1, SYNC, PSMD2, HNRNPH3, FAM162A, LDAF1, KNG1, SH3GLB1, RPL18, RYR3, YKT6, SPTB, GRHPR, PTPA, CD59, RBMX, LRRC2, BTF3, SF3B1, ENOPH1, ARF4, RTN4, CHCHD3, HNRNPDL, VCP, ABHD11, SLC75A1, HDGF, RDX, ROCK2, SMDT1, BIN1, TMX2, SGTA, ECHDC2, HSP90AA1, EEA1, ANK1, HSPB2, PSMC2, TNNI2, COL12A1, TBCC, RAC1, IDH3G, LMOD2, GPT, ITGB1BP2, MRPL45, ATP1B1, UQCC1, UBAC1, GNB2, AKR1B1, PYGL, SRPK2, MYLK2, PSMB7, VWF, TMEM38A, INPP1, RPS6, FARSA, ATIC, SMTNL2, PLIN4, NEK1, GLUL, SELENBP1, RPS11, DYNLRB1, MAP2K1, RPS10, RO60, GNB1, H2AC18, RAB5B, PRKCSH, KRT9, LPCAT3, TMEM143, NDUFA10, TNXB, MRPL49, APOC3, B2M, GHITM, SSPN, HNRNPA0, NUTF2, EFHD1, CARM1, COL3A1, CRYM, COL4A1, SGCD, ATP6V1E1, THBS1, HTRA2, OGN, DLAT, GSTT1, SUN2, DHTKD1, CAVIN2, TF, SKIC8, SRSF7, SGCA, ADPRS, PSMD8, AKT1S1, MTARC2, CS, NDUFAF6, RILP, PHPT1, COQ10A, SBDS, SACM1L, ATP5PO, ETF1, MTLN, SLC16A1, PYGM, PDP1, DCAF8, FASTKD4, COL18A1, MT-CO2, USP9X, STRAP, PARVB, TNNC1, ATP1B4, GGCT, PTPN11, PTGR2, ACTR1A, ANP32E, GMPR, AKR1C2, APRT, MYH4, PFN2, PSMD5, TIMM8A, PURA, FHL3, PUDP, UFL1, MRPS6, MPI, SEC11A, NAXE, APOD, COASY, TRIM23, LTF, MSN, MPC2, NLRX1, CCDC47, RPL32, STIP1, FLII, DDB1, HINT1, PPBP, KPNA4, QDPR, MRRF, ACYP1, MRPS2, RPL9, ACOT13, MGST3, HSP90B1, RIDA, MYH14, MYCBP, PERM1, HOMER1, RPS7, HIKESHI, ACTN1, PSMA3, STRIP1, CANX, BCL2, RPN1, SLC25A12, DDAH1, OXSR1, H1-4, HYOU1, ITIH5, LARP1, RPS20, MT-ND5, NID1, NUCLEOLIN, LNPEP, GGA1, LAMB1, NIPSNAP2, ADH1B, MRPS28, MT-CYB, ASPSCR1, SCFD1, COQ3, RAB18, LIMCH1, PREB, ANXA1, FAHD2A, NDUFAF7, TECR, EIF3H, PSMA7, DDT, PDLIM7, GCLC, PXMP2, SMTN, SOD2, COQ6, DSTN, ACTG2, RALA, SRPRB, POGLUT1, DAG1, UGGT1, NDUFB5, TRIM54, PCYOX1, RAP2B, FYCO1, MB, TUBA1B, RPL14, TARS2, COPS4, CLASP1, SEC13, ACTN4, ACACB, OPTN, SFPQ, NDUFC2, GMPPA, PANK4, RPL10, EHD1, ACAA1, SLC25A3, SLMAP, CAND1, TSG101, TPSAB1, PPP3R1, TOMM70, TOMM22, KIF5B, MIF, KHSRP, TRIM25, RALY, TGM2, MYOZ1, HOMER2, SERPING1, HRG, H4C1, MECP2, SPRYD4, GPHN, NDUFB10, PSMB4, EMD, DNAJA2, TTC38, NDUFA9, VPS13C, CDC42, PCBP2, ERP29, MRPS35, CD47, ANO6, DPYSL3, VKORC1L1, H2AZ2, MYL4, ABCF2, SEPTIN2, UBE2V1, RPS27A, RDH13, TNPO1, MYH11, SUCLG2, MPC1, SERPINB1, NDUFS4, SUN1, ASPM, LACTB, MRPL4, BPGM, HADHB, SPEG, CMAS, PRKN, RAB10, UBA1, TMEM126A, CYCS, VARS1, RNF123, NDUFS8, AFG3L2, SLC25A24, FKBP4, C4B, SLC1A4, SLC37A4, FABP5, SNTB2, PPP1R2B, PIN4, CHP1, DHRS7C, PPIA, TBC1D17, GFM1, RPL23A, MMUT, SRSF1, DPT, PLIN1, FMOD, ISOC1, FLG2, RAB2A, MYH7B, MRPS23, CKB, FECH, PARK7, RPL6, SVIL, DCAF6, HBD, MLYCD, AAMDC, DNM2, MYL12A, UCHL5, PPME1, ELOB, NNT, SMG1, NHLRC2, GANAB, CAPZA2, ATPAF1, AGO2, CACNA1S, ELOC, BCS1L, TXNL1, DAZAP1, CARNS1, EPM2A, USP6, ACTN2, NT5C1A, NHERF2, TMLHE, KCTD12, PPP2R5D, DCTN1, RPL3L, PPP2R5A, HIBCH, COQ9, JPH1, NDUFAB1, AHCY, DDX1, PGP, SMTNL1, GLIPR2, TOM1, OPA3, USP47, GSN, NAA50, ST13, TSN, PNP, PFDN2, ORM1, MTX2, PTBP1, TARS1, CSRP1, MT-CO3, CDC37, GBP2, NUCB1, MYADM, HINT3, KTN1, CISD1, UQCRC2, PPA2, RPL24, COPS5, AHNAK, CKM, COL6A2, DHX9, MRPL44, HMGB1, MLEC, XPNPEP1, RPS6KA3, NDUFS5

Column: mmc6.xlsx-Age-Unnamed_2
Caption: Expression of 20 proteins was upregulated in both men as they were elderly (see **Table S5**)  Table S5. Proteome changes with aging, Related to Results
Genes (243): UBQLN1, NEXN, SUOX, HPCAL1, QARS1, NBAS, EEA1, PXDN, BCL2, QNG1, NFIX, GSS, RUVBL2, PCBD1, NEK1, ABCF1, OXA1L, VPS26A, FXYD1, MYL4, LANCL2, DYNC1LI2, PNP, PPP5C, RBKS, CUL1, APOB, GLOD4, SNU13, PAICS, ANK2, HNRNPD, ATP1B4, CLU, TRMT10C, ISCA2, TPP1, TSG101, MYO18B, RPIA, RTN3, RPL9, COBL, LHPP, OCIAD1, KPNA3, BCKDHA, TBCC, MAP2K6, ANP32A, TALDO1, F2, ACSS3, MECP2, CD38, PPIL3, RBMX, MAN2C1, TRAPPC5, TWF2, KRT13, MCCC1, BOLA3, CARNS1, CD47, C6orf136, MYCBP, FBL, PCCB, RPA3, IST1, GLUL, EIF3H, ACOT9, ADHFE1, RMDN1, SERPINA1, CKAP5, ABCF2, SSBP1, NQO2, LRPAP1, CDC37, TPSAB1, AKR1C3, PPP3CA, CYB5B, WDR77, A1BG, RPS6, TRPV2, MT-ATP6, STT3B, CD44, ELMOD2, CPNE3, PPP2CA, LMAN2, SRP14, KIF5B, AKAP1, NHERF2, PIP4K2B, GNG12, MRPL2, TOM1L2, ADRM1, SH3BGR, LAMB2, HIGD2A, MAVS, BCAP29, RPS18, CENPF, FKBP5, MRPL47, PPP2R5D, FAHD1, MRRF, CLASP1, DCUN1D1, BCO2, EFHD1, NUDCD2, KCTD12, VPS25, QRSL1, SERPINA3, ATP6V1H, UBE3C, LDAF1, SQOR, DPYSL2, ADIPOQ, NUMA1, SUMO2, STRAP, UCHL5, C4B, MEMO1, SF3B3, SNX3, TACC2, HDHD5, PITRM1, INPP1, UBE2V2, RPS25, TSN, NDUFS7, CBR4, STIM1, ECSIT, HOMER1, ATP5MF, USP24, SCFD2, FBXO40, ESYT2, H2BC26, ABCE1, CCDC124, HNRNPAB, RPS13, MAP2K1, AKR1C2, ARPC1B, RAP2B, IGF2R, RALY, OPA3, S100A11, PLCL1, KRT6B, NTN4, JPT1, MRPL48, DYNLRB1, ACTN1, TMEM14C, BCKDHB, GGCT, RHAG, ENSA, MAPRE2, EIF2A, OXCT1, KRT16, HSD17B4, TIMM9, MBNL2, GBP2, ASB4, SKP1, MAP2K2, PTPN11, PEPD, TXNRD2, AGPAT3, EIF4A2, CCDC47, ARF4, CACNG1, HOOK3, EIF3L, USP47, SUPV3L1, IMPA2, ECHDC1, ITGA7, PRKRA, IDI1, COA5, VPS26C, COX20, SEPTIN7, DNM2, GAA, U2AF2, TARS2, PREB, NDUFA1, TMPO, FUBP1, SLC1A4, FMOD, VPS36, CSRP1, SLC25A26, XPNPEP1, CPOX, TSLIG3A, SMG1, LAMP2, MICOS10, PSMD9, RPS21, YKT6, ADPRS, NIBAN1, LARS1, BPHL, ASPSCR1

Column: mmc3.xlsx-Significant_proteins-Unnamed_2
Caption: significantly altered (q < 0.05) in IFG and IGT samples, respectively (Figure 2C and **Table S2**)  Table S2. Proteins that are present in significantly altered concentrations in the different glucose tolerance sample groups, Related to Figures 2, 3, 4, and 7
Genes (454): PERM1, SCP2, PRDX4, ATP5ME, MT-CO2, ATP5F1A, PREP, SIRT3, EEF2, NDUFA9, TBCB, ALDH6A1, SYNPO2L, TPM2, MRPL44, SKIC8, SOD2, ADSS1, HSPA2, GCSH, CACYBP, PDIA6, CYCS, CA3, LANCL1, MYL11, OGDH, NDUFA5, RPL35, APOO, APOOL, GSTO1, HCCS, DDX6, FHL3, NDUFA10, MECR, RTCA, LTBP2, PTGR2, RAD23A, DLST, DCXR, ITGB1, HSDL2, UQCRFS1, PHKA1, PTGES2, CMBL, DDX1, CS, RNF123, NDUFV3, CAPN1, RPL6, RPL31, ATP5PB, DUSP3, RPL13, RPS25, RTCB, FECH, HPX, HSD17B8, ACAT1, IARS1, NDUFAF6, TMPO, CA2, BCKDHA, FBP2, HSPB6, CCDC47, PRDX2, CLYBL, S100A4, DDX3X, LMAN1, ARPC4, PPP2R5A, SRL, BKGD, PBXIP1, HSPD1, PHB2, MT-ND5, APEH, MTCH2, MYL9, PDK2, BDH1, MCEE, BZW2, NES, ABCB7, NDUFAB1, SPTBN1, FLOT2, HSPE1, MYH11, DDX39B, HSPA5, UBE2L3, AFG3L2, BPGM, S100A1, GOT1, UGP2, C4BPA, RHOA, VCP, ADH5, COMTD1, NDUFB5, PSMA2, TUFM, HIBADH, NDUFB10, NDUFA8, FHOD1, CACNA2D1, ATP5F1B, ACAD8, RPSA, HSPG2, ADSL, SDHB, ATP2A1, PRDX6, PDHB, AK2, CAMK2G, COASY, ATIC, ETFA, MAPK12, MYL12A, BCKDHB, MCTS1, KRT5, GAA, SRPK2, PRDX5, NPEPPS, RAP1A, SLC25A6, CSE1L, ACYP2, COQ9, HSPB7, RPL7, MRPS23, ELMOD2, TTC38, TMEM245, CCT6A, PSMC3, NACA, HOOK3, UBE2V1, HNRNPK, SLC25A11, ABHD16A, PSMA4, PLEC, UBE2N, PGRMC2, ATP5MG, TLN2, NDUFV1, HHATL, RPL17, MT-ATP6, HSPA4, KPNB1, PSMA1, DNPH1, TRIP10, USP14, ETFB, ACADVL, TOLLIP, BLVRB, NDUFV2, UNC45B, TARS2, LMOD3, STIP1, LACTB, SUCLA2, DMD, TIMM44, IDH3B, PSMD14, PRKRA, HIBCH, EHD2, CTSD, MYH6, MAPT, CPT2, COX5B, COX7A2L, ATP5MK, MCCC2, TNNT3, UBA1, ACADSB, DECR1, FAH, TPM1, UQCRB, PPA2, GPD1L, MRPS6, COX7A2, TXLNB, PAFAH1B2, DPYSL3, BLVRA, NTMT1, HDHD5, ENO1, DNM1L, FYCO1, MTHFD1, TNNI2, TNXB, SSB, CFL1, TIMM21, PARK7, NNT, SUPV3L1, HEBP2, SNU13, ATP5PD, CAPN2, CAP2, TPT1, MPST, PCYOX1, RPS5, ATP5PO, NDRG2, COQ10A, RAN, MT-CYB, VKORC1L1, ALDH1B1, NEDD8, HSDL1, HINT3, LRPPRC, ALDH2, CLPX, MDH2, CBR1, FXR1, TMEM143, ATAD3A, BCO2, ATP5F1E, NDUFB8, GALK1, RAB2A, GPX1, ACSF2, ELOB, NDUFS8, MPI, AKR1B1, MRPL4, TRMT10C, DARS1, NDUFS2, HSD17B10, IDH3A, MACROD1, TXNL1, GPD1, PDLIM3, RPL38, UQCRC2, CSTB, RPL27A, ACSL1, SLC25A4, ALDH5A1, CARD19, SH3GLB1, VDAC2, YWHAQ, CLIC5, GLUD1, PFDN4, SEC22B, TLN1, TMEM126A, LUM, C6orf136, LGALS1, VCL, ATP1B1, FAM162A, PSMD11, COPS4, RPL24, SRP14, COPS3, TMEM205, COX4I1, PSMB4, NDUFB1, TRAP1, UQCRC1, ISOC2, GYS1, NIT2, DIABLO, LYRM7, ENDOG, PDHA1, SEPTIN10, MYH3, SDHC, COXFA4, GATD3, NAE1, ANXA5, ATP1A2, CPT1B, PIP4K2B, TPM4, MT-CO1, EIF2S1, ATPAF2, PRKACA, GRHPR, TMEM167A, MRPL38, COX6A2, PHB1, SDHA, TST, NBAS, ANXA1, PANK4, SNRPN, GAPDH, SYPL2, DBT, COX6B1, FIS1, ETFDH, QDPR, COQ8A, SUCLG2, NDUFS1, DPYSL2, NDUFS5, PDAP1, PRDX1, COX7A1, C1QBP, PSMC2, GPT, HINT2, ECHDC2, FN1, NDUFB9, AIFM1, MTOR, GSTM2, COX6C, EEF1G, NDUFA13, ATP5PF, IST1, USP9X, MLEC, SERPINA3, SLC25A3, NDUFB3, ACAA2, NDUFA6, COX5A, HSPA9, LYPLA1, SYNJ2BP, NDUFS3, ACO2, NDUFA2, MYL1, CYC1, TIMM8A, NDUFS4, ACP1, NDUFB7, MTX1, DDOST, MT-ND2, NDUFS6, SAMM50, SUCLG1, UQCR10, TIMM13, ARF1, CKMT2, TIMM50, SMPX, SNTA1, MYH1, NDUFC2, SLC25A12, COPS7A, GAMT, MAOB, PDLIM5, ECI2, DLD, SLC2A4, DGLUCY, GOT2, LARS2, MT-ND4, RAB10, HNRNPL, SELENBP1, TXN2, SLMAP, MYBPC2, FAHD1, PSMC6, FH, CHCHD3, MYH7B, PMPCA, ACADM, GIMAP1, BCL2L13, RPS9, L2HGDH, SPEG, H2AC18, DLAT, KCTD12, AK3, ETF1, DMAC2L, MYH2, EIF4A1, LARS1, PSMD6
